Paper: PMC7904839
Source: Rummagene, which extracts columns of genes from supplementary tables. Genes are given as human symbols even where the study used another organism, and not in the table's order.

Column: 41467_2021_21515_MOESM10_ESM.xlsx-Supp_Figure_5h-Supplementary_Figure_5h
Genes (5): IRF7 NFKB1 REST STAT3 TP53
